Paper: PMC9498306
Gene lists read by software from the paper's tables and supplementary files (Rummagene). Names were converted to human gene symbols, whatever the organism studied; row order is not kept.

Column: genes-13-01664.nxml--Differentiated_Chondrocytes_vs_Day_1
Caption: and down-regulated genes in each comparison were selected and presented on Table 2 and **Table 3**  Differentially expressed gene of interest list between differentiated chondrocytes and day 30 culture control. FC—fold change, adj. p value—adjusted p valueGene SymbolMMP12SPP1MPEG1CD36CD163LAPTM5LRRC25CHI3L1MSR1CD84FAM180BOTOSPRLRCLEC3BMMP27ADGRG4COL6A6COL28A1ABCA6RXFP1
Genes (20): ASPA, ASS1, BMP4, CD36, CHI3L1, CLEC3B, CUX2, CYBB, DHCR24, DNAAF1, GRIA1, ITGB2, KRT7, MMP12, MPEG1, PIK3CG, RXFP1, SPI1, STC1, TYROBP

Column: genes-13-01664.nxml--Differentiated_Chondrocyte_vs_Day_30
Genes (20): ABCA6, ADGRG4, CD163, CD36, CD84, CHI3L1, CLEC3B, COL28A1, COL6A6, FAM180B, LAPTM5, LRRC25, MMP12, MMP27, MPEG1, MSR1, OTOS, PRLR, RXFP1, SPP1
